Paper: PMC6121109
Source: Rummagene, which extracts columns of genes from supplementary tables. Genes are given as human symbols even where the study used another organism, and not in the table's order.

Column: fonc-08-00305.nxml--Gene
Caption: NRAS, and BRAF wild-type, and there was no evidence of MET amplification (see Table **1**)  Tissue-based next-generation sequencing (NGS) and blood-based cfDNA NGSAPCBRAFEGFRFAM123BFGFR1KRASMETNF1TP53
Genes (9): KRAS, APC, FGFR1, NF1, BRAF, TP53, EGFR, MET, AMER1
